Paper: PMC6540985
Source: Rummagene, which extracts columns of genes from supplementary tables. Genes are given as human symbols even where the study used another organism, and not in the table's order.

Column: v1.xml-Table_2-Epigenetic_Regulators
Genes (15): U2AF1 NRAS TET2 TP53 SF3B1 SRSF2 ZRSR2 JAK2 RUNX1 ETV6 ASXL1 STAG2 EZH2 SETBP1 DNMT3A
